Paper: PMC9258782
Source: Rummagene, which extracts columns of genes from supplementary tables. Genes are given as human symbols even where the study used another organism, and not in the table's order.

Column: Table_2.xlsx-top_50_feature_gene-ReliefF
Caption: package “edgeR.” We selected the top 50 feature genes using the above 3 methods (**Supplementary Table 2**)  Top 50 feature genes selected via ReliefF, mRMR, and BorutaMCFS algorithm  Click here for additional data file
Genes (50): ACTB, ATRIP, BACH2, CD22, CD55, CD79A, CPA3, CR2, DTX1, FBXO39, FURIN, GBE1, IFI27, IFI6, ITGAX, KLHL17, KRT16, LGALS3BP, LY6E, LY9, MAEA, MEF2B, MYT1, NUP98, PERM1, PHRF1, PLEKHN1, PRDX4, PTCH2, RGS13, RTP4, SCGB1A1, SCGB3A1, SHISA5, SIGLEC1, SLC16A12, SLC18A2, SLC43A1, SMTNL1, TENT5B, TICAM1, TIMM10, TOR1AIP2, TPM4, TPSAB1, TPSB2, TRO, VIM, ZNF354B, ZSWIM6

Column: Table_2.xlsx-top_50_feature_gene-mRMR
Genes (50): ACTB, ADIPOR1, ANPEP, B4GALT5, BTN3A1, CHMP5, DOP1B, EIF4A2, FBXW2, FGF1, GLUL, H2AC20, HERC6, HLA-DMA, HNRNPDL, IFI27, IL12A, IPO11, ITGB3, LAMP1, LARP7, LGALS3BP, LGR6, MMP19, NAALADL2, NFKB1, PINK1, PLAAT2, PLLP, PPAN-P2RY11, PPP3R1, PRMT7, PSMB8, PSME2, RABGAP1L, RFLNB, SACK1A, SAR1A, SH3BGRL2, SIRPB2, SLC16A10, SPATS2L, TIMP1, TMED7, TPM4, TRIM46, VIM, WDR74, ZC3H11D, ZCCHC14

Column: Table_2.xlsx-top_50_feature_gene-Boruta_MCFS
Genes (50): ATM, BST2, CCT7, CDC42EP3, CHMP5, CMPK2, COPS5, CXCL10, CXCL11, DSC2, EIF4A2, ERH, HERC5, ICAM4, IFI44, IFI6, IFIT3, IFIT5, ISG15, KLLN, LAG3, LGR6, MED9, NBPF9, NDUFB9, NOC3L, NPFFR1, OAS3, PADI2, PBDC1, PLAAT2, PLVAP, PPARD, PRMT7, PRPS2, PSMD10, PTAFR, RALGDS, RIGI, RILPL2, RSAD2, RTP4, SCN2A, SERPING1, SIGLEC1, STX3, TMEM126A, TRO, USP18, WDR74

Column: fpubh-10-901602.nxml--Unnamed_0
Caption: 2 in the random forest classification model constructed with the 36 top feature genes (**Table 1**)  36 feature genes screened by Boruta_MCFS feature selection methodIFIT5ATMPTAFRRILPL2PRMT7CDC42EP3COPS5PPARDIFI44
Genes (9): BST2, CXCL11, DSC2, ICAM4, NOC3L, PLVAP, RTP4, TMEM126A, TRO

Column: fpubh-10-901602.nxml--Unnamed_1
Genes (9): HERC5, IFI6, ISG15, LGR6, NDUFB9, PADI2, PBDC1, PLAAT2, SIGLEC1

Column: fpubh-10-901602.nxml--Unnamed_2
Genes (9): CXCL10, LAG3, MED9, NPFFR1, OAS3, RIGI, SCN2A, SERPING1, USP18

Column: fpubh-10-901602.nxml--Unnamed_3
Genes (9): ATM, CDC42EP3, COPS5, IFI44, IFIT5, PPARD, PRMT7, PTAFR, RILPL2
